Paper: PMC11625982 (part 1 of 2)
Source: Rummagene, which extracts columns of genes from supplementary tables. Genes are given as human symbols even where the study used another organism, and not in the table's order.

Column: AJH-100-10-s001.pdf-3-Gene_refGene
Genes (78): ABCA13 ADAM19 ADPRH AGMO AKAP11 ALDH1L2 ALKBH2 ARHGAP35 ARHGEF7 ASCC3 C6orf136 CDK5RAP2 CELSR3 CEP44 CHD1L CLSTN1 COL3A1 DAOA DDHD1 DDX39A DDX3X DENND1A DNAH7 DOP1B EGLN3 EIF5B ENPP3 FAT2 G3BP2 GALNT12 GAMT GIGYF2 GRIA4 GZF1 HTATIP2 IGFN1 JAG1 KATNB1 KBTBD7 KCND3 LAS1L MCC MCTP1 MDH1 MRPL27 MSN MTHFSD MUC16 NUDT9 ORC5 OTUD5 PARP2 PCDHGA2 PCDHGC3 PGM2L1 RECQL4 RHOA RPS6KA3 RTN4IP1 SCN7A SEMA3D SPINK8 SREBF2 SYNE2 TANK TDRD1 TFIP11 TP53 TRIM9 TSPOAP1 TUBGCP6 UPP1 USP31 USP49 WDR81 WDR91 XPO5 ZNF532

Column: AJH-100-10-s001.pdf-4-OMG
Genes (80): ACAD11 ACAN ALLC ANKRD52 ANKS1A AP3D1 ASCC3 BTRC CAPRIN1 CLCC1 COG8 COQ10B CPAP CROCC2 DENND2B DMTF1 DNAH3 DSG2 EFCAB5 GARIN1B KCNK4 KCTD12 KIAA0753 KLHL36 KRT2 LARS1 LITAF MAP3K11 MEX3C MMP27 MRPL4 MTMR3 MUC16 MYL5 MYOCD NDUFS2 NF1 NONO NR1H2 NUP160 OR2V1 PPA2 PPP2R2C PRR12 PTCH1 RALGAPA1 RHEBL1 RNASE9 RNF115 SENP2 SIPA1 SLC27A1 SLC38A11 SLCO1B3 SMG9 SMOC1 SNX8 SOX6 SRP9 SYNE2 TAF1B TCEAL5 TESPA1 TMEM151A TSPAN11 TTF1 TTN TULP4 UBXN11 USP24 VPS13B WNK1 ZBED5 ZNF142 ZNF23 ZNF282 ZNF426 ZNF548 ZNF572 ZNF784

Column: AJH-100-10-s001.pdf-5-DCTD
Genes (80): ADAM28 AMER2 ANK1 AOAH ATG9B CACNA1C CALCR CALM1 CDH20 CFAP221 CHD8 COL12A1 COL6A6 CPN1 CSF2RA DLX4 DPCD EFCAB8 EGFLAM EVA1B FBXO28 FLOT1 FOCAD FZD2 HCN4 HLA-DQB2 HTR2C HUNK IL12RB1 KCNH5 KCNMA1 KDM8 KHDC3L KLF12 LRFN1 LRRC4B LZTR1 MAP1LC3A MICAL2 MSI1 MYBL2 MYH1 NAV2 NEFL NET1 NF1 NOP53 PABIR1 PCARE PHKA2 POLQ PPTC7 PRRT3 RTL9 RXFP1 RXYLT1 SCARA5 SECISBP2L SEMA3A SLC12A4 SLC15A1 SLC22A25 SLF1 SMAD9 SOWAHB SOX14 SRCAP TBC1D16 TESC TGM2 TSC1 TTN USP8 UXS1 ZBTB39 ZFHX4 ZNF236 ZNF446 ZNRF4 ZSCAN5B

Column: AJH-100-10-s001.pdf-6-DPH2
Genes (79): AARS2 ADAMTS8 ADAP2 ADGRB2 AGBL5 ALDH1A3 ALKAL1 ANKRD52 ANKZF1 ARK2N ATXN7L1 BID CAMKK1 CBX8 CHRM1 CPEB2 CUL9 DAB1 DISP3 FAM171A1 FANCA FCSK FLRT2 FLT4 FRRS1L GABRB1 GPR45 HOXA5 KCTD18 KIAA0319 KLC4 KLHDC7B KRT19 LRRTM4 MARCHF10 MAT2B MEGF8 MRNIP MROH6 MTSS1 MTUS2 MYO15A MYO1B NCOA2 NEFH NHSL2 NKPD1 NLRP12 NOC4L NOTCH3 NOX5 NPAP1 NRCAM OTUD7B PARP14 PDXDC1 PIPOX RAB15 RABGGTB RPS6KA5 RTL9 SETDB1 SEZ6 SKIC2 SLC13A2 SLC16A5 SLC45A4 SLC4A3 SLC60A1 SND1 SORCS3 SOWAHB TERT TGM5 TMOD4 TNFRSF11A TNRC6C TRIM32 ZAN

Column: AJH-100-10-s001.pdf-7-GLDN
Genes (79): ABCA2 ACACA ADA AGO1 ARHGAP25 ARHGDIA ARHGEF33 ATPAF2 B4GALNT1 BARD1 BMPR1A CALD1 CASC3 CATSPER1 CC2D2A CDC5L CES4A CFAP70 CHD3 CHM CLINT1 CNOT1 COX10 CRNN CUEDC2 DNAJC5 FAAP100 FANCA FBXL19 GFM1 GLI3 GPLD1 GRM4 HCN4 HK2 IGSF9 IKBIP IL18R1 ILRUN JAK2 JRK KIF1B KIF26A MCL1 MEF2A MEGF8 MFSD6L MMP26 NASP NCDN NEK1 NPAS2 NSG1 OR2A5 OR8A1 PLCB1 PLIN5 PRDM1 PRDM11 PRKAB1 PSEN2 RING1 RNF151 SCN11A SHANK1 SLC38A4 SOS1 SPAG1 TARS2 TBC1D30 TDRD6 THOC2 TRIM67 TSHZ2 TSHZ3 TTLL11 TTN WFS1 ZFPM1

Column: AJH-100-10-s001.pdf-8-COBL
Genes (78): ABCG2 ACADS ADAMTS12 ADGRB3 AK9 AKAP13 ANKRD11 ANTKMT APOA4 AQR ATG9A BCHE CAPRIN1 CARD11 CD70 CD79B CDC50A CDH7 CEP350 CFAP96 CHD2 CHSY1 CYTL1 DNAH5 DUSP2 EHBP1 EHMT2 EPS15 F13B FAT3 FBXL5 FHOD1 FREM2 FRMPD1 GEMIN6 GLRA1 GPRIN2 GRID2 HDAC3 IFNGR1 KMT2A KRTAP9-1 LOXL1 METTL13 MICU3 MMP1 MYD88 OR5AR1 OR5D18 PALB2 PAPLN PCLO PINK1 PLA2R1 POMK RBMXL3 RNF223 ROR2 RTCA SKOR1 SLC22A31 SLC39A8 SLC4A11 SLC5A2 SLITRK5 SMPD2 SPATA22 STXBP2 SYNPO2 TANC2 TEX13A TMEM175 TNFAIP3 TRA2B VPS4B VWDE XKR5 ZNF469

Column: AJH-100-10-s001.pdf-9-ETS1
Genes (79): AFM ALG3 BRCA2 BTG1 CADPS2 CAMTA1 CARNS1 CFAP44 COL5A2 CSMD1 CYP4F11 DAB2IP DCAF12L1 DGKI DKK3 DNAH11 DPP10 DYNC1LI1 EFEMP1 EIF2AK4 EIF5B ELMO3 EMP1 EPHA5 FAM120C FAT3 FER1L5 FGFR2 FOXO1 GABRA4 GABRA5 GDPD1 GRIA4 INO80 INO80B KIFBP KLHL30 LPIN1 LRP1B MARCHF4 MCIDAS MDGA2 MUC3A MYBPC3 MYLK NCAM2 NDUFAF6 NRXN1 OLIG3 OR8K1 ORAI3 PARD3 PCBP2 PCLO PDE8B PKP3 PLEKHA5 PRLR PTPRZ1 RAB18 RAI1 RXFP2 RYR2 SEPTIN10 SLC2A2 SLCO1B3 SUGCT SYDE2 TACC2 TIPARP TMEM168 TMEM225B UNC13C VWA3B VWA5B1 WDFY4 WDR24 XIRP2 ZNF114

Column: AJH-100-10-s001.pdf-10-POLR3A
Genes (78): ABR ACP5 ACSF3 ADGRL1 ALMS1 AMN ANXA1 ANXA6 APC APOB ATR BCR C11orf68 CACNA1H CADPS2 CAPN6 CDC42BPG CEP152 CHD8 CPQ CTNND2 DPYD EFR3B ELANE EMILIN1 EYS FAM171A2 FBN2 FOXO1 GK2 GUSB H2AC6 IL33R JAK2 KDM4E KLHL21 LARS1 LRP1 LRRC7 MALRD1 MC1R MED12 MON1B MSR1 NBN NECTIN2 OSBPL6 P2RY8 PAQR7 POLG POPDC1 PRPF40A PSAPL1 PYROXD1 RABIF SDK1 SLC6A15 SLCO1B3 SLIT2 SMARCA2 SNX6 SYNE1 TBC1D10B TCF3 TGFBR3L TMEM134 TMEM45B UROS UTP4 VARS1 VPS9D1 WDR24 YBX2 ZBTB10 ZNF185 ZNF469 ZNF592 ZNF624

Column: AJH-100-10-s001.pdf-11-MGAT4C
Genes (76): AACS ABR ADAMTS10 ADAMTSL1 ADAMTSL4 AKNA ALPI AMDHD2 ARID1A ARMCX5-GPRASP2 ASL ATXN2 BCR BRCA1 C19orf84 CCDC40 CYP17A1 DDX3X DLG2 EGFR EPB41L1 FIGNL2 GALNT2 GLI3 HCN4 HLA-C IL6R IPO8 IRS1 IRX3 JAK3 KCNA6 LCMT1 MANBA MCF2L2 MUC3A MYC NCAPD3 NECAB3 NISCH NPAP1 OR8K3 PARP1 PDZD2 PHLPP2 PLAU POLD3 PTK7 PTPRJ RBM44 RHOA RSPO4 SCN11A SFXN4 SI SIN3A SLC22A5 SLC2A4 SLC35C1 SOBP SORCS3 SPATA13 SPATC1 TFAP4 THSD7A TMEM198 TNRC18 TP53 TPD52L2 TRH TRPM4 WRN ZC3HC1 ZNF236 ZNF469 ZNF831

Column: AJH-100-10-s001.pdf-12-FDPS
Genes (74): ACAP2 ADAM2 ADAM29 ADAMTS14 ALDH8A1 ATP2B2 BTAF1 CAD CCDC171 CD5 CD5L CEP170B CLPB CUL7 DCAF8 DNAH14 DST EIF4G1 ELAPOR1 ELMO3 ENDOG EVA1C FAM184B FAT1 FCRL2 GAB1 GALT GNA13 HABP2 HCN4 HEATR5A KMT2A KRT33B LCT LRRC7 MARCHF7 MUC6 MYC NBAS NF1 NOTCH2 NSMAF PCNX1 PIAS2 PIP5K1C PKD1L3 PKD2 PLB1 PPEF2 PPP4R3A PRDX6 PRKDC PRKN PWWP2A RAD51D RNF207 SCAF8 SCUBE2 SEMA6A SLC26A4 SMOX SP4 ST8SIA6 TAF8 TBC1D30 TDRP THOC5 TNFRSF1A TNFSF8 TPR TRMT6 ZFHX2 ZNF169 ZNF219

Column: AJH-100-10-s001.pdf-13-PCBP2
Genes (80): ADAMTSL4 ADGRF1 ADIPOR1 ATG13 B3GNT6 BAG6 CAVIN1 CLTCL1 CSMD1 CSNK1G3 DCST2 DHX8 DNAH7 DOCK3 EFHD2 ELF3 ENPP3 EXOC2 FAT3 FHIP1A FREM3 FSD1L GEM GLI3 HOXC4 HYAL1 IGF2R IMPDH1 INTS11 ITGB2 JPH2 KAT6A KDM3A KDM7A KIF21B LAS1L LONRF1 LRRTM4 MAST2 MAT2A MKI67 MSH6 MUC16 MUC3A MYOF NAPB NKAP NOS1 OR14A16 OR2S2 PAPPA2 PHF20L1 PKHD1 PMPCB PRDM1 PRKAB2 RPTOR SACS SESN2 SLC25A11 ST8SIA2 STAB2 SUMO2 SYVN1 TASOR2 TEX26 TMCC3 TNIK TNKS TRMT2A TRPV5 UGT1A8 USP42 USP47 VPS13C VPS18 WAPL XYLT2 ZNF780A ZNFX1

Column: AJH-100-10-s001.pdf-14-ERCC4
Genes (80): ACO2 ADAM23 ADCY10 ADD2 ARFRP1 ASB17 ASB4 BMPR1B C6orf132 CABP2 CACNA1C CARNS1 CCDC136 CHRND CHST3 CLDN19 CNTLN DCDC2C DENND2B DEPDC5 DGKQ DNAH14 DNAI1 ERLIN1 FSCB GAL3ST3 GCN1 GFPT1 GPC2 GPR158 IFT122 IFT74 ISM2 JMY KIAA1755 KLKB1 KRTAP26-1 LRIT3 MAFF MITF MLLT6 MYH4 NAA20 NEIL2 NRAP NSUN3 OPHN1 OSBP2 PAQR9 PARL PCDH7 PCDHGB3 PDE11A PEX6 PGAP3 PLB1 PNOC PRPH2 PYGL RAPGEF6 RGS9 SARDH SARS2 SEPTIN5 SIRPB1 SOD3 SPAG6 STK11 TFIP11 TLCD5 TMEM92 TTK URI1 USHBP1 WDR86 WNT6 WNT9A XPNPEP1 ZNF57 ZNF784

Column: AJH-100-10-s001.pdf-15-COL4A2
Genes (78): A2ML1 AATF ADCY2 ATAT1 C12orf56 C7 CACNA1E CAMSAP1 CD83 CLMN COL3A1 COX10 CRYGD DGKB DOCK8 EIF4A1 FHL5 FOXB2 FZD8 GBE1 GNPTAB GTF3C2 HGF HIVEP3 IARS2 INHA IRF9 IRGM KCNMB3 KRTAP9-1 LOXHD1 LPAR4 LRP11 MACO1 MAGEE2 MARCHF11 MEIS2 MEX3A NADK2 NAGLU NKX1-1 NOD2 NPAT OR1M1 PAPOLA PAX8 PCDH7 PHF14 PHKG1 PIEZO2 PLA2G2F POMT1 PRSS41 PSMB4 RASGRP1 RFX7 RNF213 RPTN SDK2 SEMA4D SGK2 SLC39A10 SLCO1B1 SMARCA2 SUCLG2 SWT1 SYNM TLN2 TTC28 UBE2K UBN1 UBQLN2 USP11 XIRP1 ZER1 ZNF316 ZNF790 ZNF843

Column: AJH-100-10-s001.pdf-16-CFAP74
Genes (79): ADAM2 ADCY4 AFG3L2 AGPS ANKAR AR ARNT ASXL2 ATP4B ATP8B3 B3GNT3 BCR BLK BRCA1 BRIP1 CAD CDK5RAP1 CFAP43 CFAP74 DCUN1D4 DLGAP3 DLK1 DNAJC30 E2F2 ECD ERICH6 EXOC7 FRA10AC1 GIGYF2 GLI3 GLOD5 GNAQ GORAB GRK6 HCN1 HOGA1 ISYNA1 LGALS4 LLGL2 MAPT MGAM2 MIDEAS MSMO1 MUC17 MXD4 NLRP10 NOS1 NR1H2 NUP42 OSBPL11 PCDH9 PCNT PSME1 PSPH RASGRF2 RRH SACK1B SBSN SCGB1D4 SEC61G SENP6 SLC35A2 SPINT1 SYNCRIP TECTA TENM1 TMED6 TMEM151A TP53 TRIOBP TTN UNC13C USH1C VCAN VPS13C VRTN ZBTB5 ZFTA ZSWIM9

Column: AJH-100-10-s001.pdf-17-SPEF2
Genes (72): ABCG8 ACSM3 ADAMTS9 AP4E1 ATR BMP1 CARD6 CBL CCDC86 CCDC88C CDH18 CEP152 CNOT2 CNTN1 COL3A1 COL6A6 CSMD3 DNAJC13 FAM131A FGFR3 FOXO1 FUT4 GNA13 GRID2 H4C6 HSPA12A ITGA2B JADE2 KDR KIF17 LILRB3 LRIG1 MAGEL2 MDGA2 MTR MYC NPAS3 NRN1L PEX11A PID1 PKHD1L1 POU2AF1 PRKG1 PTPRZ1 PZP RAG1 REV3L RP1L1 RXYLT1 RYR1 SCAND3 SETD2 SETX SGCD SLC6A2 SUCLA2 SYNE1 SYNE2 TANC1 TAPBPL TCF3 TEAD1 TMEM212 TMEM39A TP53 TTN UBXN1 WRN ZNF304 ZNF544 ZNF554 ZNF680

Column: AJH-100-10-s001.pdf-18-CEP63
Genes (77): ADAMTS8 ANK2 AP4E1 APOA5 ATG4A ATP11C ATR BTG2 CCT8 CHIT1 CLDN22 CNTRL COL4A5 COL6A1 CRPPA DDX3X DMD DPP3 DUSP22 DYNLT2 ERBIN FAT4 GJB2 GNA13 GRM6 GTF2A1 GTSF1L H1-2 HAP1 HGF IFNA2 IRF2BP1 IRS2 ISG20 KLHL1 LRRK2 LRTM3 MAGI2 MCF2 MRPS35 MTR MYH14 MYH8 NEB NRP2 PARP15 PAX5 PCDH12 PCLO PDS5B PHF8 PLCZ1 PPP4C PSD RAB3GAP1 RANGAP1 RP1L1 SEMA4D SEPTIN1 SEZ6L SGK1 SLITRK5 SMARCC1 SYNE1 SYNE2 TBX22 TLCD3B TMEM63A TPBG TSFM TTC14 TTN ZNF124 ZNF460 ZNF564 ZNF711 ZP1

Column: AJH-100-10-s001.pdf-19-ZNF721
Genes (80): ABCA1 ACAP1 ASPM B3GNT6 BAZ1A BTG2 C9 CADPS2 CDH24 CFTR CUL4B CXCR5 DDX18 DDX6 DHRS12 DMRT3 DYM EBF1 ELK3 FSHR GGN GNA13 GRID2 HGS HIGD1C IFNK IGLL5 ITGA7 KANK1 KCMF1 KCNV2 KDM3A KDM3B KIF1B KLHL6 KMT2D LAT LTB MALRD1 MAP3K5 MRPS35 MUC3A MYCBP2 MYH8 NLRP6 OR8K3 ORC1 PAX5 PCLO PGAP1 PIEZO2 PIGG PITHD1 PLCG2 PLEKHM2 PPIB PPIP5K1 PRKCA RBM48 RESF1 RUSF1 SCN3A SHROOM2 SLC30A8 SLITRK1 SUCLG2 SYNE1 TAS2R8 TERT TIAM2 TMBIM6 TTN UBA6 UPK3A WNK3 ZFYVE26 ZNF257 ZNF557 ZNF714 ZZEF1

Column: AJH-100-10-s001.pdf-20-EYS
Genes (79): ACSM3 ADGRL3 AFF2 ALK ALOXE3 ARHGAP26 ASPNAT ASRGL1 B4GALT3 BOK CACNA1F CCDC88A CCDC93 CFAP100 CLDN9 CLIP1 CXADR DCLRE1A DCST1 DDX52 DIRAS2 EML2 EVA1A F13A1 FMO1 FMO2 G6PD GAS2L1 GFM2 GLRB GRIA3 HLA-B IKBIP KIAA1671 KLHL13 LMOD3 LRBA LRFN4 MANF MBOAT4 MDGA1 ME2 MFSD6L MYH13 MYT1L NDUFS2 NLGN1 NPC1 NYX ONECUT2 PIK3R6 PINX1 PLA2G3 PRRC2B RADX RELL2 RELT RENBP RESF1 RLF RTL9 SAMD13 SETD5 SNTN SULT2B1 SYBU SYNE1 TBC1D1 TBCB TEX13B THEMIS TIGD7 TLCD1 TLK1 TMEM64 TTC39B WAPL WDR90 ZFP36L1

Column: AJH-100-10-s001.pdf-21-XAB2
Genes (80): ABCA13 ADCY8 ARHGAP32 ARHGEF19 BRME1 C12orf42 CABP1 CACNG4 CCDC158 CD79B CETP CHERP CMYA5 COL22A1 CPED1 CSMD3 DNAH8 DNAJB5 DOCK4 DUSP10 DYNC2H1 EIF2B5 ELAC1 EMILIN2 FAM181A FBXW9 FLNC GBP4 HIPK1 HM13 IGFN1 KAZALD1 LOXL4 LRGUK LTBP3 MAP1B MCPH1 MOXD1 MUC3A MYL7 MYO15A MYO9A NEB NOM1 NR1H2 NSUN2 NUP98 OBSCN ONECUT3 OXLD1 PAPOLA PARP14 PHYHD1 PLXNB3 PLXND1 RALGPS1 RNF144A RNF17 RPL5 RPS6KA4 RYR3 SI SLC17A7 SLC6A12 SRGAP1 TARS2 TDRKH TENM2 TMEM35A TNFSF10 TP53 TPP2 USH2A VEZF1 VIRMA ZFPM1 ZIC4 ZNF544 ZNF628 ZNF85

Column: AJH-100-10-s001.pdf-22-LAMA1
Genes (79): ABCA4 ABHD16A ABL2 ACTL6B AGRN ANKRD16 ANKRD17 ATP10B BCHE BSN BTBD3 C1GALT1C1 C3orf80 C8orf48 CDH1 CDK13 CEP170B CEP192 CFAP54 DCLK2 DMGDH DMKN DSE EDAR EFHC1 EML1 EPB41L1 FER1L5 GDF6 GRK1 GUCY1B1 H4C12 HLA-B HNRNPUL2 ICA1 KCNJ2 KCNJ3 KIF18A LMOD2 LPIN2 MRGPRX2 MUC16 MVK NAA16 NDNF NPHS2 NRXN2 OCLN PALLD PCNT PIEZO2 PLEKHG5 PLEKHM3 PTK6 RAD50 RASAL1 REV3L RMDN1 RTF2 SHOC1 SLC12A5 SLC22A14 SLC26A4 SMO SYNGR4 TAF4B TECR TERF2 TGFBI TSPAN14 URGCP USP34 USP42 WDHD1 XKR5 ZBTB25 ZEB2 ZNF112 ZNF577

Column: AJH-100-10-s001.pdf-23-OR11H4
Genes (80): ABCC5 AP3D1 ARHGEF11 BRCA1 CACNA2D1 CAMTA1 CASZ1 CC2D2A CHAC2 CLIP2 CNGB3 CPT1C CRIM1 DAZAP1 DLAT DNAH6 DNAJC4 DUOXA2 ELN ENG ERGIC2 EVX2 FBN3 FEM1C FN1 FSIP2 GIMAP8 GPR26 GTF3C1 HOGA1 ITGBL1 LCT LMLN MAP1A MDH1B MRS2 MTF2 MYG1 MYL7 NLRC5 OR52N5 P3H4 PC PDP2 PDX1 PIM1 PITPNM1 PPP1R2C PRDM16 PRX PTPN13 RBM38 RUNX1T1 SATB1 SDK2 SEC23B SGPP2 SIGMAR1 SIRT6 SLC13A1 SLC34A1 SLC35E1 SPART TAF3 TARBP1 TIMM44 TM2D3 TMPRSS11B TOP6BL TP53 TSC2 USH1C XKR4 ZEB2 ZFP36L1 ZMAT4 ZNF398 ZNF414 ZNF502 ZNF644

Column: AJH-100-10-s001.pdf-24-AKT1
Genes (81): ADH1A ALG13 AQR ASPM BEST3 BMP2K BSG C5 CACNA2D1 CCNI2 CD79B CENPF CENPL CENPQ CLTCL1 COL12A1 COL17A1 CSMD1 DDI1 DOCK2 ENTPD4 FARS2 FNIP1 FSTL5 GRM6 HELQ HMCN1 IFNAR2 IFT54 IGF2R KCNJ6 KCNJ8 KLHDC2 KMT2D LRP2BP NEURL3 NFKB1 NPFFR1 NTMT2 PARD3B PCDHA5 PCDHAC2 PHC1 PLCL2 PPARA PPM1N PRDM1 PREX1 PRKAA1 PRPF40B RAB18 RABGGTB RASL12 RPUSD1 S100A2 SAMD8 SDHD SETDB1 SIX4 SLC29A2 SLC35A2 SLC35E1 SMARCA4 SORBS1 SPTAN1 TAAR8 TDRD15 TMEM33 TNNT3 TP53 TRPV4 TTC7B TTLL6 WFS1 ZC3H12A ZNF202 ZNF469 ZNF470 ZNF571 ZNF606 ZNRF3

Column: AJH-100-10-s001.pdf-25-BHMG1
Genes (75): ALDOB ASB5 BRCA2 C11orf16 CASP7 CDC42EP5 CDPF1 COL4A4 CTTNBP2 DMPK DNAH12 DNAH6 DSG4 EML6 ETV1 FARP2 FAT4 GRB14 GRHL3 GULP1 H1-2 HLA-F HMGN3 HSPA12B IGLL5 IL7R LGSN LOX MARCHF10 MBOAT1 MIS18BP1 MYOF NAV1 NCKAP5 NKX2-5 NUDT17 OGDHL OR5M11 PAPPA2 PCDH7 PDXDC1 PHF14 PIM1 PIM2 PNMA2 POLK POMC PRDM2 PXDN RBBP8 RCC1 REG1A RPE65 RYR1 S100A2 SF3B3 SH3RF1 SORCS3 SPEG TBL1XR1 TCAIM TG THBS4 TMSB4X TNFRSF25 TTN UBQLN1 USH2A USP53 VMO1 WDR35 XPC XPO7 ZAN ZFTA

Column: AJH-100-10-s001.pdf-26-ZNF682
Genes (75): ADCY8 ADGRE5 ARID5B ARRB1 ATP8A1 BCL7C BTG1 CAPN2 CCDC177 CDK13 CDKAL1 CEACAM19 CSMD2 DCTN1 DISC1 DPP6 ETV6 EXT2 FAT1 FAT4 FER FOXO1 FRMPD3 FUBP3 GAS7 GJA8 GOLGA5 GPR160 GSTCD H4C11 HES6 IGLL5 KANK4 KCNE4 KRTAP16-1 LIME1 MROH1 MYD88 MYPN NAV1 NRN1L OR52I2 PABPC5 PHPT1 PIERCE2 PIM1 PITPNM2 PLA2G7 PLEKHB1 PRDM14 PRPH2 RCC2 RGS20 RTEL1 SACK1H SGCZ SLK SPACA6 SPRYD7 SRCIN1 ST7 STK25 SUN1 TBCD TNFRSF13B TPR TTN TUBG2 VARS2 WDR43 WNT6 ZC3H12A ZCCHC2 ZNF81 ZPLD1

Column: AJH-100-10-s001.pdf-27-NCOR2
Genes (75): A2ML1 ADAM33 ADGRV1 ALMS1 ARHGAP25 BHLHA9 BRINP3 CADPS CASR CCDC54 CDK5R1 CFAP43 CHST6 COL19A1 CREBBP CSNK2A1 ECEL1 EIF4G2 FHIP1B FLII FRMPD1 GALNT1 GFRA1 GRAMD1B H4C16 HLA-B ID4 IRGC KIF16B KRABD1 LAMB1 LHX6 LUZP2 LY6K MAGI2 MAMDC2 MKKS MYO1H NLRP3 NOVA1 NPAS4 NPSR1 OTUD7A PCDHA5 PDE4B PIM1 PKHD1L1 PLCB1 PRKACB PRR4 PRSS12 PXDNL RAPGEF2 RNF43 SF3B2 SLC13A1 SLC17A8 SNX4 SOCS1 SPATA31E1 SPG11 SSX2IP SYNM TBL1XR1 TGM5 TRIB2 UNC93A USP49 UTRN WEE1 ZFHX3 ZMYM6 ZNF32 ZNF680 ZNF91

Column: AJH-100-10-s001.pdf-28-ZNF680
Genes (74): ABCF1 ADAM29 ADGRB1 AGO2 AHI1 ALB AR ASTN2 B2M BNC2 BOD1L1 BRMS1 CACNA1I CAMTA1 CARD11 CCNA2 CDK18 CHAC1 CPLX1 DACT2 DNAJC25 EXOC2 FLT4 GJB2 GTF3C4 H3C2 HCFC1 HCN4 HLA-B IRX3 KLHL13 KLHL42 LARGE2 LRTOMT MAB21L4 MALRD1 MARVELD3 MMAB MTDH MYD88 NCOA6 NIPA1 NLK NRAP NTRK1 OSBPL10 PCDH20 PDE11A PHLDA1 PIM1 PIN4 PITPNM2 PRXL2B PTEN PTPRM RASAL3 REG1A RIN3 RPL35 SBF1 SKA3 SPINK5 SRCAP TAF6L TEX13A TGM1 TLX3 TMEM131 TSPAN10 TTC39C ZNF316 ZNF358 ZNF629 ZNF787

Column: AJH-100-10-s001.pdf-29-KIFC1
Genes (80): ABCC3 ACSBG2 ADCY6 ANKRD34A ARHGEF26 ATRNL1 AXIN2 BMP4 BTN1A1 CASR CDH1 CDHR2 CDYL CEP170B CHCHD1 COL4A5 COL6A6 EFCAB12 ETV6 EZH1 FOXN1 GDAP2 GMEB1 GRIA3 HECW2 KAT7 KLHL1 KLHL4 KRI1 KYNU LOXHD1 MEFV MUC16 MYH7B MYO15B NCKAP1 NES NR4A1 NRG1 OGDHL OTOGL P2RY8 PAH PCDH9 PCNT PKD1L3 PLCH2 POLR3A PPM1J PREP PRRX2 PTGES2 PTK6 PTPN6 PUM2 PYCR1 RAB26 RAG2 RASL10A RBP3 SBNO1 SEC24B SGCE SH3KBP1 SNX13 SPCS2 SPTA1 SSH2 STAG2 STIL TCHH THSD7B UBL7 USP24 VPS18 ZFP36L1 ZNF366 ZNF568 ZNF70 ZZEF1

Column: AJH-100-10-s001.pdf-30-FCHO1
Genes (78): ADAMTSL2 AMER2 BARD1 BCO1 BRCA1 CD58 CDH23 CLCN4 CNTN1 CREBBP CYB5R3 DACT2 DDX41 DDX54 DLGAP2 DNAH6 DYNAP ETV6 FBN1 FMN2 FOXE1 GAS1 GEMIN5 GJB6 H1-4 HCCS HDAC2 HECTD1 HLA-DRA HSPBP1 IGLL5 KCNK15 KERA LAMA1 LCE1B LGR5 LRP1B LRRC3 MAML1 NOL9 NRG3 NRK OR6K2 PAPOLG PCLO PHF8 PIM1 PIM2 PITX2 PLCD1 PLPP6 POT1 PWWP3B RALGAPA2 SCRT1 SETD1A SFMBT1 SHC2 SLC34A1 SOCS2 TBCE TBL1XR1 TM9SF1 TMEM131 TMSB4X TNRC6A TPGS1 TRIM72 TSHZ3 TSPAN19 TSTD2 TTN WAS WDFY4 ZFHX3 ZFP36L1 ZNF358 ZNF608

Column: AJH-100-10-s001.pdf-31-KCNS3
Genes (78): ABTB3 ACER3 ADA ALX4 ANKRD34A ARID5B ATP10A AXIN2 BMP2K C6orf141 C8A CBLB CD72 CDCA7 CDH4 CELSR2 CLEC4F COL4A1 CREB3 CYTIP DGKA DGKB ECEL1 EGFLAM EIF3I FIGN FNBP1 FNIP2 GPR179 IGF1R IL6ST ISM1 KCNJ16 KLHL40 KMT2D KRTAP19-4 LIG4 MAP3K14 MAST3 MLXIPL MS4A4A MTA3 MYD88 MYH15 NR3C1 NR3C2 OR8D1 PAH PDE4B PNMA1 POF1B POU2AF1 PPP4R3A PRKD3 PWWP3B RBMX2 RNF139 SF1 SLC34A2 SYNDIG1L TAF6 TENT4A TNFAIP3 TNFRSF14 TNPO1 TP53 TRPV4 TTC29 TTN UNC80 UTRN WFS1 YOD1 ZCCHC12 ZFP30 ZNF608 ZNF783 ZNF804B

Column: AJH-100-10-s001.pdf-32-BTG2
Genes (79): ABCA2 ADGRL3 AFAP1 APLP2 APOA5 ARFGEF2 ARID5B ASS1 BTG2 CARD11 CCDC39 CCDC78 CDH11 CH25H CIT CLEC4F CREB1 CREBBP CSGALNACT1 CSMD3 DACT1 DIS3 DNAH9 DPPA2 EBF1 EBLN1 ELAVL2 ELL3 ETS2 FAM186A FASTKD5 FAT4 FNBP1 FREM1 GLYATL1 GNAI2 GPC6 GRM5 H3C8 HUS1 IAH1 IGLL5 JAML KMT2D MYO6 NDUFB6 NEXMIF NONO PABPC4L PAK5 PCLO PEX10 PLCL2 PLEKHG2 PREX1 PRKCD PSD4 RTF1 SI SLC27A6 SLC36A3 SLC4A2 SLX9 SMARCA4 SOX8 ST6GAL2 SUN1 SYNJ2 TAAR8 TAS1R3 TNFRSF13B TNFRSF14 TTN TWNK WDR36 WRN ZNF311 ZNF671 ZNF775

Column: AJH-100-10-s001.pdf-33-MAGI1
Genes (76): ANO3 ARPC2 B2M BPIFB4 BTG1 CD2 CD44 CDH22 CLIP1 CPEB2 CUL4A CUL7 DACT3 DCHS2 DICER1 DNAH3 DNAH7 DYNC2H1 EFCAB8 ERC2 FGF3 FKRP GFI1B HCN1 HEXB HNRNPD IQSEC2 IRF4 KDM4A LFNG LIAS MAMLD1 MET MISP MUTYH MYBPC3 OGT OR10G8 PCDHAC2 PCDHGC4 PIM1 POMGNT1 PPFIA2 PRCC PRDM1 PRMT2 PRPF31 PRPH PTEN PWWP2B RASGEF1B RASL11B RBM20 RECQL4 RELN RNF133 RP1L1 RUNX1 SBF2 SEMA3A SEMA4B SGCD SHANK1 SLC2A3 SPAG17 TFB1M TGIF1 TMEM267 TOMM22 TRAPPC4 UBN1 USP42 WAS ZC3H12A ZNF282 ZNF462

Column: AJH-100-10-s001.pdf-34-FAT1
Genes (76): ADCY1 ADGRL2 ARHGAP33 ARK2N BRIP1 CADM2 CCDC102B CDKN1B CHST2 CPLANE1 DAG1 EAPP EFCAB8 EIF2S3 ELMO1 FAT1 FBXO22 FGF14 FOXI2 FREM2 GBP6 GLI2 GPC6 H1-4 H2AC6 HEMK1 HLA-B HNRNPL IGLL5 IL21R IRF2BP2 IRF4 ITGAL JAKMIP1 JUNB KDM4C KRTAP20-3 LAMA5 MAP4K1 MAPKAPK2 MPDZ MPEG1 MYC MYH1 MYO5C NFKBID OSTC PACSIN1 PADI3 PAH PCDH12 PCDHB14 PCLO PDE10A PIM2 PPP6R2 PRKAA2 QSOX1 ROBO1 SERPINA1 SLC12A2 SLC44A5 SLIT2 SOCS3 SPAG1 SPON1 TMEM132B TNFRSF18 TP53 TPO TRIM37 UBALD2 VMP1 VPS13D VWA3A WDR62

Column: AJH-100-10-s001.pdf-35-TGM1
Genes (75): ACO2 ACSF3 ACTL8 ADGRV1 AK2 AMER1 ANKRD11 ANKRD26 ARSL CALCR CFP CHAF1A CHMP1A CTNNAL1 DDX3X DDX53 DIS3 DMD DNAI3 EIF4A2 EZH2 FAM194C FAM228B FRAS1 GNAI2 GSX2 HECW1 IGLL5 INTS6L IQCH JAK3 KCNC2 KLHL1 KLHL14 LIAT1 LIMA1 LRRC7 MAGEC2 MAGED1 MAP4K5 MAPK4 MC1R MYC NDRG3 NONO PAK3 PIM2 PKP2 PRSS12 PTEN RCBTB1 RERE RFC4 RIN1 SASH3 SEC14L1 SIRT5 SLC25A39 SLC26A7 SPTBN5 SYNE1 TBKBP1 TENM1 TEX14 TRPM5 TSSC4 USP30 VPS13D WDR36 WNK1 ZBTB46 ZC3H12B ZC3H12D ZIM2 ZNF608

Column: AJH-100-10-s001.pdf-36-AGPAT2
Genes (80): A2ML1 ABCB4 ABCG1 ACOT9 ADRB2 APEH AR ASPM ATG7 BACH2 BMAL1 BTBD17 C1orf167 CBARP CCDC88C CD163 CDC14A CFAP20DC COBL COL5A1 DLG1 DMWD DNAH12 DNAH17 DNAH7 FBXO46 FOXRED1 GCGR GRM4 GTF2F1 H2BC21 HRC ISM2 JAML KDR KLHL1 KRT2 KRT84 LRSAM1 LTV1 MAPT MEIOSIN MICALL1 MYH6 MYO15B NAIP OPLAH PDX1 PHACTR4 PLCL2 PLEC PRDM16 RAI1 RGS9 RIBC2 SEMA3A SH3TC2 SLC39A13 SLC75A1 SNAPC4 SORCS1 SPG7 SRCAP STXBP2 SYNGAP1 TET2 TLL2 TM9SF2 TMEM121B TPK1 TRIM14 TRMO TTBK1 TTN TULP4 UBA2 UBE2B VEGFA ZFYVE26 ZNF816

Column: AJH-100-10-s001.pdf-37-CTNNA2
Genes (79): ACACA AFAP1L2 AFF3 AGRN ALOXE3 AMER1 APBB2 ATP9A BCAN BMPR2 BRIP1 BSCL2 CARD10 CASP8AP2 CCDC86 CCNB3 CCPG1 CD276 CHRM2 CHST9 CITED2 CNTN3 CREG2 CROCC2 CWF19L1 DCPH1 DDI1 DUS1L EIF5 ELOVL4 EPHA5 FASTKD2 FLNA FOXP3 FUT5 GATA2 HAUS6 HECTD4 HHAT HMCN2 INTS1 INTS7 JARID2 LRRC3B MAGEE2 MBLAC2 MSR1 NACC2 NFASC NPFFR1 OR6T1 PCDH17 PCDHGA6 PIGG PSME1 PTPRQ RPS17 SELP SI SLC25A39 SLC35A5 SLC35B2 SLC68A1 SSH3 STK32B STK36 SYT4 TENM3 TEX15 TMEM131 TMEM232 TUBA8 UBFD1 VGLL2 WDR20 WDR47 WDR97 XPO7 ZNF804B

Column: AJH-100-10-s001.pdf-38-TP53I11
Genes (79): ADGRL2 ADGRV1 ALDOB ANP32E ARHGAP6 ARID2 ASB8 AXL BCL11A C10orf120 C1QTNF2 CDIN1 CFHR5 CHRNA4 CLCN2 CNOT4 COL1A1 COL6A1 CSRP3 CST3 DDX43 DDX60 DHRS12 DSPP DYNC1I1 EPS15L1 ERN1 FBXL17 FBXO7 FEM1C FOXA3 GART GBE1 GEMIN5 GMIP GNA15 H2AC4 HEATR4 INPP5F ITIH4 ITPRID2 JAML KAT2B KCNN2 KEL KLHDC4 KRT18 LIG3 LUZP4 LVRN MUCL3 MYH7 NECAB2 NEFL PCNT PRAMEF20 PTPRZ1 PYGL RECQL4 REV3L RUFY4 SCARB1 SCN5A SDCCAG8 SEC23A SKIC3 SLC36A2 STAG3 SYN3 TMTC1 TNRC18 TOP3A TRIM56 TRPM4 TTC13 TTN USP5 ZNF234 ZSCAN16

Column: AJH-100-10-s001.pdf-39-KRT1
Genes (78): ADORA2B ANKLE2 ANKRD10 APOB AQP4 ARFGEF2 ATP2A2 BRWD1 CBLB CC2D1A CHRNG CLN6 CST3 DBH DYM EEF1G ENO4 EPHA2 EPHB1 ERCC4 ESRRB FAM131A FBXO42 FRMD6 GATC GNE GRIN2B HEATR4 HOXB2 JPH3 KANK4 KCNE2 KCTD19 KRT76 LAMC3 MAGI1 MAOA MCTP2 MGRN1 MRPL38 MTCH1 NACC1 NMS NOTCH3 NPSR1 NPTXR NUAK2 NUDT17 OASL OLFML2A PAN3 PCF11 PF4V1 PIBF1 PLEKHG3 PLK2 PLXNB2 PRKCA RAB6B RBM33 RBPJL ROBO3 RUFY3 SLC1A1 SLC39A2 SLC4A4 SMURF1 SPPL2B SRCAP SYNGAP1 TBX18 TEP1 THBS1 TIMELESS TP53 ZNF335 ZNF440 ZNF541

Column: AJH-100-10-s001.pdf-40-SPEG
Genes (80): ABCA8 ALPK3 ARMCX1 BBS1 BCAT2 BRCA1 CCDC38 CCNY CD1B CHD8 CILK1 CNTN5 CROCC2 DCLK2 DHRS7C DIAPH1 DIP2B DNAAF8 DNAH5 EBI3 EML3 EPHA4 EPN1 ERCC6L2 ESRRG F9 FASN FICD FZD2 GTF3C2 HDAC4 HDX HELQ IRX2 KIF13A LCMT2 LSM11 MEST MIPEP MRS2 MTPAP MYT1L NT5DC4 NXF3 OR5M11 OTOG PDX1 PDZRN4 PLCB3 PLXNA4 PRKAR1B PRSS56 PTPRE RBP3 REXO1 RFX1 RNF2 RTN4R RXYLT1 SCAP SEMA6B SERPINA3 SLC8A1 SMARCB1 TBX21 TBX3 TCERG1 TEDC1 TJP1 TNFRSF11B TNK2 TRPM2 VCP VPS13B ZFAT ZNF319 ZNF335 ZNF558 ZNF594 ZSWIM9

Column: AJH-100-10-s001.pdf-41-PLCH2
Genes (79): ABCB6 ABRAXAS1 ACACB ACP5 ADGRV1 ADRA2C ANKLE1 ARL14EPL ARNT2 ATP1A3 BRD4 C1QTNF6 C6orf132 CADPS CERK COL6A3 CORO2A CYB561D1 DCK DNPEP DTNBP1 DYNLT2B EFEMP1 EMC10 EPG5 ERCC4 GATB GLB1L GPR155 GRIN3B HMCES HSD17B14 IFIT1 IL7R INAVA INTS4 KCNH2 KCNJ3 LRGUK LRRFIP2 LYVE1 MBD3L3 MC1R MKNK2 MPO MUC5AC MYO3B NACAD ODR4 OR8G5 PINK1 POMK PROX1 PRSS12 RANBP9 RBM15B RTL1 SCN4A SCO1 SEC16A SMYD2 SPIRE2 SPRR2F STAG2 STK11 STK36 TBC1D24 TBC1D5 TERT TMEM115 TMEM232 TNXB TTF2 TTLL4 UBQLN2 UPK1B USP44 ZBP1 ZCCHC14

Column: AJH-100-10-s001.pdf-42-ANK2
Genes (76): ABCB5 AIMP2 APC2 APOLD1 AR ARHGEF7 B4GALNT4 BCLAF3 BRIP1 BRMS1 CACNA1B CACNA1H CCDC149 CDKN2C COL17A1 COL6A6 CRELD2 DERL2 DNAH9 DNAI3 DOCK3 DTX3 EDRF1 EVC2 FAM20C FBXO11 GLI2 GOT1L1 GRINA HDGFL1 HLA-DOB HRK HTT IMMP2L INTS15 JUND KIAA1549 LRRC56 LSM14A LSP1 MFN2 MRGPRX1 MUTYH NKX1-1 NNT NUDT17 OPN3 OTOF P2RY8 PCNT PCNX2 PCYOX1L PDPN PLXNA1 POU6F2 PRPF40A PSMA3 RBBP6 RC3H1 RET SHANK1 SLC26A1 SLC4A2 SMAD3 SPG7 SREBF2 SST TMEM87B TRAF1 TTN UST WWC2 ZFYVE26 ZNF248 ZNF316 ZNF888

Column: AJH-100-10-s001.pdf-43-MMP2
Genes (79): ACSF3 ADARB1 ANKRD17 AR ARHGEF28 ARID4B ASMT BICD2 BLM BNIP1 C1orf216 CANT1 CAPZA3 CDCP2 CETN1 CFAP73 CNTN5 CNTNAP1 CRAMP1 DAB2 DGLUCY DIP2B DMRTB1 DNAH7 EYS FKRP GARIN5B GLI2 GPR84 IFT140 JAK2 KCNQ1 LDLR LRRC63 MACROH2A1 MEF2C MIB2 MLH3 NEBL NHERF4 PHLPP1 PIEZO2 PLEC POLG PRPS1L1 RAD50 RAI1 RHOU RMP64 RP1 SDHD SETD2 SHISA7 SLC22A5 SNX4 SSTR2 SV2B SYNE1 SYNPO2 SYT4 TAX1BP1 TFAP4 THNSL1 TMEM67 TOP2B TPO TRIB2 TSHZ3 TTN TXLNA USH1C YTHDC1 ZBTB38 ZDHHC17 ZNF429 ZNF518B ZNF670 ZNF687 ZNF81

Column: AJH-100-10-s001.pdf-44-KIF9
Genes (79): ABCA4 ADGB ARHGEF12 BAX BHLHE41 BOP1 C4orf17 CAMK1G CASD1 CCDC152 CCDC171 CCDC38 CCDC88B CD63 CD79B CDC34 CDT1 CNTN1 COL5A2 COL6A3 CYLC1 DLAT DNAH12 DNAJC4 DZIP3 E4F1 EPC2 FANCC FGFR2 GPR183 GPRC5D GUCY2D HACD4 HGH1 HS6ST1 IFNGR2 IL17RE INHBE KALRN KIAA0319L LDB2 LIPH LPP LRTM2 MTREX MYLK MYO18B NBEAL2 OR51Q1 PCLO PEX2 PLEKHG4 PLXNB3 POLG PWWP2B RAI1 RBM48 RIMS1 RUNDC1 SIGLEC1 SLC19A1 SMO SNAPC4 STXBP1 SUCO SYT8 TACR1 TFPI TOMM70 TOPAZ1 TTN VAPB VEGFA VWA8 WFDC5 WIPF2 ZNF234 ZNF583 ZYG11A

Column: AJH-100-10-s001.pdf-45-MTA2
Genes (79): ABCA13 ADAM9 ADGB AK7 ALX4 ANO2 APOE ATP13A2 BPTF C1orf174 CCDC158 CCND3 CHD1 CLSTN1 COL6A2 CUBN DNAH10 DNAH3 DUSP16 EDEM3 EEF1A2 ENAH FAM53C FHIP1B FN1 GLS GLT1D1 GNA13 HBD HIVEP3 IL12A ITGB5 ITPR3 LAMA3 LFNG MATCAP2 MEIS2 MIGA2 MSL3 MTCL2 MYH11 MYH9 NCDN NISCH NUMB OR51A7 PALD1 PCDH15 PGAM5 PIK3CA PNN PRDM1 PRMT9 PRR12 RAI1 RAPGEF4 RCC1 RIPK2 SCP2 SEC24B SIPA1 SLC17A4 SLC27A3 SMAD6 STK17A SYNJ2 SZT2 TEPSIN TET3 THSD7B TM4SF19 TMEM64 TNIK TROAP TTBK2 USP54 YY1 ZNF185 ZNF469

Column: AJH-100-10-s001.pdf-46-DNAJC25
Genes (81): ADAMTS6 AKAP8 ANO3 ANO9 APC2 AQP9 AUTS2 BBC3 CDC50B CGN DGKD DIAPH1 DNAJC8 ERVV-1 ESR2 FBN2 FBXL19 GIPC3 GPHN GREB1L GRIA4 GTF2A1 H6PD IFT88 INPP5B IRGQ ITFG2 JCAD KCNA6 LHX2 LILRB5 LRRC46 M6PR MAFA MAP3K12 MED8 MMP9 MROH2B MTMR4 MTURN MYORG NKAP NLGN4Y NR4A1 NUMA1 OR2AK2 OSTN PABPN1L PBXIP1 PCARE PCDH9 PCDHA4 PDE4D PDS5A PICK1 PSMC5 QRSL1 RAB35 RAB3GAP1 SCAF1 SCD SELPLG SLC50A1 SNTB1 SRRM2 TBC1D15 TBCK TFPI TLE3 TMEM131 TP53AIP1 TRIM14 TRIM24 TRPM7 TTC21A VGLL4 ZFYVE19 ZFYVE26 ZMYND8 ZNF408 ZNF829

Column: AJH-100-10-s001.pdf-47-TBC1D20
Genes (79): ABCG2 ACTR3 ADGRA1 ALKBH4 ARHGEF40 ASIC1 ASXL2 ATXN2 ATXN2L BRD1 BTBD19 C3 CCDC180 CCDC27 CCL13 CCT4 CCT5 CEP250 CEP85L CHST14 CLASP2 COL11A2 CRYAB DDX24 DMRT1 DOLPP1 DRC3 EYA3 FAF2 FAM181B FERMT3 GEMIN2 GPATCH8 GXYLT2 HELLS IDS IFT54 ITGB6 ITPR3 KDM6B KLHL12 LDLRAD4 LIPE LLGL2 MAPK11 MGA MON1B MORC3 MSI1 MTREX NLGN4X NLRP6 OR52R1 PATL1 PHLDB1 POU6F2 PPP3CB PRRC2A PTCH2 R3HCC1 RASGRP4 SBF2 SEC23A SLC25A12 SLC7A2 SMAP2 SMG5 SPOCD1 TFAP4 TIA1 TMCO5A TRIM42 USP9X WDR12 ZFTRAF1 ZNF202 ZNF227 ZNF350 ZNF408

Column: AJH-100-10-s001.pdf-48-CDH22
Genes (81): ADRA2B ALAD ARHGEF7 ARMCX6 BRI3 C2orf78 C6orf136 CHADL CHRNA1 CLDN18 COL6A5 DACH2 DIP2B DNAH6 DNAH8 EEF2 ELP3 EME1 EPHX1 EXO1 FITM1 GAPDHS H3-4 HAP1 ITIH2 JUNB KANK2 KATNA1 KCNJ15 KMT2B LGI2 MACC1 MAP3K15 MED25 MON1A MRI1 MUC6 MYO1D NAT16 NCDN NKD1 NSD1 OR7E24 OSMR P3H3 PCDHA12 PDLIM3 PKD1L2 PLXNB2 PPP2R3A PRDM10 PRR7 PRX PSKH1 RAD50 RASA3 RBAK RECQL4 SCN11A SCNN1D SERPINB1 SHISA9 SLC30A8 SLC35F3 SRGAP3 STON2 TACSTD2 TBL3 TECPR2 TEX261 TGOLN2 TIMELESS TRPV1 UBR4 UNC79 USP31 VPS13B YTHDF3 ZNF609 ZNF835 ZP1

Column: AJH-100-10-s001.pdf-49-IL2RB
Genes (80): ABCC1 ABLIM2 ABRA ACAN AHCTF1 ANTXR1 ARHGAP6 ATP6V0A4 BCL9L CACNA1B CCAR2 CELSR3 CGNL1 COBL COL14A1 CRISPLD1 CSPG4 CXCL16 DNAH11 DRP2 EDAR EPHB4 FER1L5 FHIP1A FNDC11 FUT4 GLI3 GNL3L HMGXB3 KCNG2 KIF13A KLC1 KRTAP25-1 LRFN5 MCM3AP MTA1 MYH3 MYLK MYO15A NEDD9 NUP214 OSR2 OVOL3 PILRA PIP4K2C PLSCR1 PLXNA3 PPM1J PTPRS QRICH2 RASSF1 RELL2 RIN3 RMND5B RRAGC SEC14L3 SH3GLB1 SH3TC2 SLC16A11 SLC3A2 SNIP1 SOX12 SOX18 SPOCD1 SPRED3 SUPT6H SYN2 TALDO1 TBC1D10A TENT4A TNXB TPBG TTN TXLNA USP35 UTP14C VPS4A VPS52 XPNPEP2 ZNF579

Column: AJH-100-10-s001.pdf-50-TCHHL1
Genes (79): ALX3 ANO7 ANO9 ARHGAP27 ARHGAP32 BAX BBS2 BCL11B C10orf71 C7orf25 CAPRIN2 CEP250 CGN CTNNA3 CYP4F2 DACT2 DMPK DMWD DOCK11 DRC3 DUSP1 ECM2 EFCAB8 EIF5A2 FANCA FANCM FGD3 FMN1 FOXF1 GPR26 HADHB HDX HHEX INAFM1 JPH2 LAMP1 LATS2 LCE2A LIN9 MEIS2 MKRN3 MLXIPL MOGAT3 MYO6 NAALADL1 NELFCD NHLRC1 OR5AU1 PANO1 PITPNM2 PLEKHG3 POU6F1 PPP1R3F PTPRG RNF169 SCARA5 SETD2 SHISA9 SLC7A3 SMNDC1 SOX9 SPAG17 SYT11 SYVN1 TCOF1 TFEB TKTL2 TMCC2 TMCO1 TMEM106B TMEM209 TNXB TRIM10 TRPV3 TUSC3 TYK2 WDTC1 ZMIZ1 ZWINT

Column: AJH-100-10-s001.pdf-51-NIPSNAP2
Genes (77): ABT1 ABTB1 ACAN ACSBG2 ACTRT3 ADCY8 AGRN ASH2L ATP2B4 AXL BARD1 BMPR1B C2CD4A CAMKK1 CAPNS1 CCDC177 CEP170B CHRDL2 COL5A3 DDX53 DPYD DZIP1L EPN3 FOXC1 FOXK1 FZD2 GABRA2 GK5 IRF2BPL KIAA1614 KIF2B MAGI2 MAP1B MIB1 MLXIPL MOB1A MSX1 MYO15A NEURL1B NOS1 NPRL2 OR7D4 ORC5 OSBP2 PAH PCNX4 PLA2G4D PLA2R1 PNISR PNMA6E PROB1 PXDNL RASAL3 RPP25L SERTAD1 SH3RF2 SHANK1 SP100 SPTA1 SRPX2 TDRD5 TGM6 THRAP3 TLR2 TMCC2 TMEM62 TRMT10C TTC16 TTC17 TTC3 UNC5A USP31 USP48 WDR81 WIZ ZNF335 ZNF497

Column: AJH-100-10-s001.pdf-52-ERI3
Genes (80): ABCA4 ADGB ARFGEF3 ARHGAP4 ARHGAP6 ARID1A CASP8AP2 CDH16 CDR2L CFAP74 CFH CNOT6 COPB1 CRB1 CREBBP CYSTM1 DLG5 DSP DVL3 EGFL6 EP300 EXOC3L4 EZH2 FAM120AOS FBXW5 FNBP1 FPGT FST GDAP1 GDPD2 GRB10 HECTD1 HLA-DMB HMCN1 HNF1B HSPA4 IGDCC3 ITPR1 KALRN KASH5 KAT6A KIAA1210 KIF19 LAMP2 LPIN3 LSM10 MPHOSPH8 MYB NEDD4 NOLC1 PDS5A PEX26 PHF13 PI4K2A PNMA8B POU2F2 PSME4 PYGB RB1 REV1 RRP9 SEL1L3 SEMA7A SLC25A48 SLC45A4 SPSB4 SRGAP3 STARD13 STAT3 STK35 STPG4 SZT2 TNN TOP2B U2SURP UBE2A UPF3B ZNF433 ZNF496 ZPLD1

Column: AJH-100-10-s001.pdf-53-PIK3CD
Genes (76): ADCY9 ADCYAP1R1 ADNP ADO ALOX15B BTAF1 C10orf71 C19orf44 C1S CAPSL CDK20 CLASRP COL6A3 CSK EDEM1 EFL1 EPS8L2 FBXO46 FSTL5 FZD7 GART GRIA3 GSK3A IER3 KCNQ4 KLC3 LAMA1 LARGE1 LRRCC1 LRTM3 MAPK9 MARCO MYCBP2 MYH14 MYO15A NLRP7 NOBOX NRK NTN1 OGA OXCT1 P2RY8 PEMT PIK3CD PLAGL1 PNCK PRAMEF12 PRDM6 PREB PSMA7 PWWP3B RFXAP RNF128 SFSWAP SMG7 SOAT1 SON SPATA18 SPOCK1 SPTBN2 SREBF2 ST6GAL1 STAT4 SYNE2 TAF1 TARDBP TBCCD1 TET3 TEX11 TMEM229A TMSB4X TNIK TP53 UBQLN2 ZNF541 ZNF607

Column: AJH-100-10-s001.pdf-54-CEMIP
Genes (78): ABCC5 ACADM ACTN2 ADRB2 ANKRD50 AP3B2 APOE ARMC5 ATR BCL2 BCL7A BICRA BORCS7 CARD11 CDHR2 CEP135 COL5A3 CREBBP CSMD3 DNAH6 DNMT3A DPP10 ERBB2 FAT4 FBXO11 FGD4 GRAMD1C H2AC15 HIVEP3 HLA-DMB HMCN1 KIF2B KIRREL3 KMT2D LARP1 LTB MAD2L1 MROH1 MUC3A MYF6 NBEA NEK11 NINL NPC1L1 NRDE2 NRG1 NSD1 NUDT6 OTOF PALM3 PANX2 PCLO PELP1 PEX2 PKLR PPP3CB PRPF40A RBFOX1 ROBO2 RP1L1 RPS3A SETX SMG1 SOS2 TCF7L2 TERT TMPO TP53 TP73 TTC34 TTN UPF1 WDR35 ZMYM6 ZNF566 ZNF628 ZNF660 ZNF81

Column: AJH-100-10-s001.pdf-55-CNTNAP2
Genes (76): ACE ADCK1 ADGRB3 ADH1A BCL2 BCL7A CDK2AP2 CLCN6 CNTN4 CP CROCC2 CSMD3 DACH1 DISC1 DNAH14 EDC4 EDEM1 EIF3L ENTREP2 FAM131C FBXO11 FLT3LG GCN1 GGCT GPR12 HDAC1 HERC2 HERC6 HTT ID3 ILDR2 IQUB KCNS3 KDM2B KIF13B KLHL1 MED26 MRPL10 NAA15 NAP1L3 NT5E PCDHAC1 PCDHGA3 PHF3 POLR2A POU2F2 PRSS38 PSMD13 RASGRP4 RD3 RNF40 RWDD3 SECISBP2L SELE SENP8 SHISA9 SHPRH SLC7A11 SMC1B SOX9 SURF2 TACSTD2 TBC1D21 TIE1 TMEM161B TRPC1 U2AF2 UNC13C UNC80 USP7 WDR35 WSCD1 ZFHX2 ZFHX4 ZNF451 ZSCAN26
